Source: Rummagene, which extracts columns of genes from supplementary tables. Genes are given as human symbols even where the study used another organism, and not in the table's order.

Genes (488): CXorf65, LRG1, CBFA2T3, NUP214, CORIN, NFAM1, ELL, TBL1X, PRMT2IP, RAF1, ASPRV1, MAEA, PPM1M, CCDC88B, ERF, RASGRP4, TNFAIP2, IRAG1, TBC1D22A, PLB1, SMARCD3, SIPA1L1, CDKN2D, DUSP1, NOL4L, GMIP, ANKHD1, HCLS1, TAGLN2, TMEM185B, MED12, GORASP1, ARHGAP45, AQP9, ZC3H11B, RERE, NFE2, RASSF5, PAQR6, SLC9A8, TNFRSF10C, RPS6KA1, MAP3K11, TBC1D1, CFLAR, STAT6, ERV3-1, HTRA2, ALOX5, UNC119, MLLT1, SLC25A37, LTBR, COL18A1, MYBPC3, SF1, CYP4F3, RFX1, LPAR2, DGAT2, WAS, GATAD2B, ARL11, PFKFB3, DHRS12, FCGRT, NOTCH1, SF3A1, PRAM1, ITGAX, KDM4B, YIPF3, RALGAPA2, ZNF276, ERGIC1, IER2, LILRB3, ST3GAL4, RTN3, ZFP36L1, TNFRSF1A, TNFRSF10B, DNAAF11, TSC22D3, ARAP1, CHIT1, INSL3, AKNA, RBM23, RETREG2, C5AR1, RAB1B, CXCL8, DGLUCY, RGL2, PEAK3, PGLYRP1, LPCAT3, PLIN4, TMEM127, ZNF274, SUPT6H, NATD1, MIDN, NCF4, THOC5, PLPPR2, PNKP, REPS2, IQCE, LIMK2, ARHGAP27, PISD, TACC3, KCNJ15, NLGN3, DBNL, WLS, CYTH4, BTG2, DOCK2, CYBC1, CHD4, SUSD6, DOK3, RBM5, LASP1, CYP27A1, MSN, DBN1, RGS2, FCHO1, KIF3C, RTN2, ARHGDIB, GATAD2A, FGD3, TG, GLT1D1, TREML2, BTBD19, SLC6A6, PCYT1A, USB1, MAN2A2, TMEM234, BATF, DHX34, UBAP1, LTB4R, BCAS3, CNPY3, TALDO1, ADAM8, MKNK1, SLC25A44, ECE1, CERK, MAST3, CACNA1E, CWC25, BTNL8, HPN, PADI2, HSPA6, PLEKHM1, GALNT14, PIK3CD, DHRS13, ZC3H18, CEACAM3, ARF3, TBC1D14, NCF2, QTGAL, SLC16A5, GCC1, ADM, PYCARD, SOCS3, GMPR2, MMP9, MEFV, KIZ, MMP25, BEST1, PPP1R18, AGAP2, RNF44, CSNK1G2, PGAP6, IL4R, CCNJL, SPATA2, CANT1, RASSF2, GHRL, SLC22A1, LRP10, BRD4, AMPD2, USP4, AOC2, NT5DC4, IL1B, ARHGEF40, ABCA2, WDTC1, PGS1, MCEMP1, XPO6, BANP, H2BC18, MXD3, SCN1B, TMCC3, HRH2, ACTN1, IKBKB, STAT5B, HDAC5, CPNE1, DMRTC2, LRFN1, PTP4A3, NCR1, INPP5K, ARHGAP26, FHIP1B, MED16, STAT5A, RARA, ZNF467, CAMP, PLEKHM3, SBNO2, CEBPD, SNN, DENND3, FKBP8, CHST11, SHKBP1, UBL7, CNN2, EPB41, SCYL1, CCDC71L, OAZ2, CXCL1, C6orf89, ADGRG3, LOC400499, MED11, FAM209A, PACSIN2, DYSF, PREX1, NBEAL2, PILRA, CFAP92, ST3GAL2, HIP1, THEMIS2, R3HDM4, TCIRG1, INKA2, SLA, EGR3, TECPR2, SLC19A1, SEMA4B, PEX5, SVIL, ATG13, SLC44A2, PTGS2, EHBP1L1, TOX4, R3HDM2, PROK2, RUBCNL, ARHGAP25, ARSG, GRK6, IMPA2, MTMR3, FUT7, MGAM, SH3KBP1, CSAD, ZNF516, PSME3, LOXHD1, C1RL, NFYC, SAMD4B, NUP98, CDC42SE1, KCNS1, PHC2, IQSEC1, KDM2A, PGAP2, ICAM3, DNMT3A, PACS1, IMPDH1, FAM53C, SLC45A4, SRF, PGGHG, CSNK1D, APMAP, ARHGAP9, SKIC2, SUMO4, CFP, ERN1, YPEL3, TREM1, STK40, VSIR, MPZ, TRIM25, PLCG2, MID1IP1, PECAM1, TP53I11, SULF2, TMEM184B, IL17RA, TSEN34, TRIB1, SMAP2, DUSP22, ARF5, MBD6, MAP4K2, SIPA1, WWP2, ELAPOR1, SIRPB1, CSF3R, JARID2, THBS3, KLF2, TMEM91, PATL2, PRRC2A, BAZ2A, PRDM8, VNN2, MTARC1, NECAB2, BIN2, EPS15L1, PXN, PDLIM7, SLC12A9, NDE1, ABTB1, TMEM71, C16orf54, CPQ, CHRNA10, CRISPLD2, TM9SF4, SH2D3C, INPP5D, RFX2, GRAMD1A, MKNK2, WDR45, DENND4B, VAV1, FBRS, SLC11A1, NR6A1, ZNF319, ZDHHC18, CA4, RXRA, JAK3, BCL6, ADGRE3, UBE2R2, ACAA1, ZFP36, C3orf62, TPRG1L, PFKFB4, CASC3, FMNL1, NLRP6, PLIN5, ZYX, S100A4, MBOAT7, ARHGAP30, TTLL4, NQO2, PTAFR, GAS7, TFE3, DNAJB12, NLRP12, LAMTOR1, PHF21A, TMEM131L, ATG16L2, NINJ2, GAB2, IL1R2, REM2, IRF9, MTX1, TLN1, NARF, MINDY1, CMTM2, LMTK1, CDK11B, OSM, LILRA2, ZSWIM8, ABHD4, CD14, SIRT7, CDIPT, CXCR1, CDA, ZNF839, TLE3, ARRB2, SIGLEC9, EFCAB8, TBXAS1, GNAT2, PPP1R10, ITGAD, NLRP1, RNF167, STK10, FCAR, PTPRE, MPPE1, CHST15, CD177, CEACAM4, ADIPOR1, FLOT2, MOB3A, KDM6B, KXD1, TFEB, JUNB, PBX2, GNB2, IP6K1, TKT, PABPC1L, CPPED1, ABHD5, RAB5B, KMT2B, UIMC1, ASTL, GNAI2, NDEL1, ADGRE5, ZFTRAF1, ATG2A, CARS2, GCM1, CARS1, FHDC1, EPHB4, ALPL, MYO1F, MALSU1, SYTL3, FOLR3, MGRN1, RNF10, OSBPL2, MAPK3, RBP7, SEC14L1
Column: 41590_2019_347_MOESM3_ESM.xlsx-ENSG_IDs-neut1_n
Caption: 94 distinct gene expression modules representing a diverse array of biological functions (Supplementary Fig. **1**)  Module annotation table. Listed are the 94 modules generated by using cell deconvolution and WGCNA. Each alphanumeric module name is based on a cell-association-specific numeric ranking during module generation. The sample type specifies whether the module was identified from the nasal lavage samples (Nasal) or peripheral blood samples (Blood). The cell association(s) are listed based on significant association between a module and cell percentage in the full dataset. A summary annotation of each module was derived from manual inspection of the module cell assignment, functional enrichment from DAVID, and the interaction network from STRING. The module size indicates the number of genes in a module. The STRING network P value is the significance of the network identified for each module by STRING. Listed in the remaining columns are all the top ranking pathway terms that had the most significant overlap with the module in each of the listed DAVID knowledgebase categories, along with the associated enrichment P value, enrichment Benjamini FDR, gene count overlap, and percentage of pathway for that term. The second tab ‘ENSG IDs’ lists all genes within each module according to Ensembl gene ID. The third tab ‘Gene symbols’ lists all genes within each module according to HUGO Gene Nomenclature Committee official gene symbol

Genes (336): METTL9, RNF149, WWC3, CREB5, CD55, CMTM6, NLRC4, RAB43, VPS8, IFRD1, RPGR, FCGR3B, IFNGR1, ELOVL5, GPR27, LGALSL, MARK3, MARCHF6, USP10, USP3, ATP6V1A, DIP2B, CR1, FBXL5, MOSPD2, NPEPPS, ARG1, PICALM, C5orf47, NCOA2, PPP4R1, B3GNT5, HIPK3, H3-3A, ACAP2, GPR155, SCLT1, ARB2A, MAP2K4, ZCCHC7, KCTD20, HSD17B11, PTPN12, TCF7L2, SPOPL, SLF1, CCNL1, LSMEM1, SRPK2, GLIPR1, CAPZA2, RALBP1, HAUS4, LYST, VMP1, TMEM167B, WIPF1, P2RY13, HYCC2, NIBAN1, PLBD1, RB1CC1, NRBF2, BLTP3B, TET2, MED31, TMEM50A, HECA, DDX17, ELF2, PIP4P2, IRAK4, ANTXR2, PAK2, EAPP, FBXO38, APBB1IP, RMND5A, TRIM9, CDK19, ALPK1, YPEL5, TLR8, IGF2R, TUT7, MAP3K2, IFNAR1, EBLN2, KLHL2, NFXL1, CCNY, STK38, BECN1, RBPJ, PRCP, SLC24A4, NABP1, JAK1, MGAM2, PTPRC, ATP2B4, BRCA1, GNAI3, UBXN2B, KMT2C, ADGRE2, ABITRAM, ABCC2, KRAS, CHUK, MME, ERGIC2, PPP1R21, NUMB, RNF24, SMG7, KIAA0825, RNF141, HTATIP2, SBNO1, KPNA1, TLR6, EVI2B, RHOT1, RBMXL1, SKAP2, MAK, RICTOR, CXCR2, BOD1L1, HAPSTR1, MNDA, KIF13A, LIN7A, DDX3X, STX16, ZNF200, CARD8, PARP8, CEP19, AGTPBP1, RAD23B, PAIP2, USP9X, SAMTOR, OSBPL8, PELI1, BTN3A1, FBXW7, ZNF586, CREBBP, STEAP4, USP15, IPMK, CSF2RB, SUPT20H, COP1, KRT23, CTSS, SMNDC1, RASSF3, HNRNPA3, MBOAT2, MKLN1, COQ10B, WAPL, BMX, LRRK2, NIPBL, MSL1, LTA4H, CEP63, MANSC1, RCBTB2, SNX18, CSGALNACT1, HERC4, LPP, PDE7A, MMADHC, DYRK1A, SERINC1, PPP4R2, PLXNC1, SUDS3, RAB31, FLI1, SSH2, SULT1B1, RBM25, GSK3B, KIAA0319, IDI1, BBIP1, VNN1, TMEM260, TMEM43, ATXN7, UBE2D3, MSL3, CCNDBP1, TSHZ3, HSDL2, DOCK5, PELI2, XRN2, TPK1, THAP5, SMG1, SMCHD1, EVI2A, ATP11A, AREL1, MYNN, RAP1A, PTPRJ, RAB27A, STXBP3, NFYA, ITM2B, RESF1, FCGR2A, TSPAN2, NFIL3, CLEC7A, GZF1, XRCC4, F8, JMJD1C, NCOA1, SP1, MCTP2, CPEB4, PPP6R3, YTHDF3, CREB1, TMEM252, DNAJC25, PPP3R1, CTBS, AP1G1, SNX27, MARF1, RBM47, NBR1, AKIRIN1, SLC12A6, RAB39B, CHMP3, ZNF333, KAT6A, UBE2D1, NFKBIZ, IQGAP1, IL1RAP, CAPZA1, OGA, UMAD1, FAM120B, LRIF1, XRCC5, H2AC6, ADAM10, ITSN2, STK4, FYB1, DOCK8, ANO10, PIAS1, PRKCB, TPR, KIAA0232, SLC22A4, FPR2, GOLM2, TNFRSF10D, SLC26A8, CHURC1, PTEN, WDFY3, TLR5, SMARCC1, RAB5A, LAMP2, MARCHF5, NRDC, RAB33B, BRWD3, UBR2, STAG2, KDM5A, CYB5R4, CDK14, TMCC1, TMBIM6, UVSSA, SBF2, SETX, HERC3, PHF20, SF3B1, MAP3K5, PPP1R3B, F5, WDR26, VAPA, HAT1, SAMD8, ASAP1, COQ7, TLR4, PDK3, QPCT, TMEM154, DPYD, HAL, RLIM, USP32, IL13RA1, GCA, ZNF487, MAPK14, RIPOR2, SHOC2, RSF1, CRK, EIF4E3, CHSY1, SORL1, PPP2R5C, EGLN1, OSBPL11, DDX21, FAM8A1, AKAP10, KIAA0040
Column: 41590_2019_347_MOESM3_ESM.xlsx-ENSG_IDs-neut2_n

Genes (312): TNNT3, OS9, AGO2, EHD1, RALY, RAB5C, AATF, PIM2, BBC3, GRINA, BIN3, NOP10, TNFSF8, PTPN6, SPI1, DNAJC5, BID, PLAUR, ETS2, PLAGL2, PLEKHO2, DEDD2, ICAM1, ALDOC, NELFE, TOM1, VASP, MRGBP, CLK3, SPATC1, PHF23, PTK2B, S100A9, RILPL2, CD37, ISY1, CHD2, PPIF, TYROBP, RELB, PIK3R5, RGL4, LSM10, S100A12, REC8, VPS18, VPS9D1, BRI3, TMUB2, TNIP1, UBAP2L, CXCL16, SHISA5, GGT1, INAFM1, IRAK2, CHMP2A, EIF1, MAPKAPK2, TSC22D4, MSRB2, ZC3H12A, WBP2, GMFG, GRB2, SH2D3A, ZFAND3, VRK3, SDF2, MNMIP1, LPCAT1, TNFRSF8, ARPC4, IL1RN, CYSTM1, ZMIZ1, CD300A, TBC1D30, EIF4EBP3, ORM2, TNNI2, FGR, NFKBIB, BABAM2, EEF1D, UBA1, UBE2M, SAP30BP, LST1, B3GNT8, RAB24, FAU, PSMD13, UBALD2, KLHL21, PRKD2, GADD45B, JPT1, ZNF316, HS1BP3, GLA, GPSM3, NTNG2, NFKBIA, STX5, NR1H2, MAP1LC3A, NXT1, HNRNPCL1, AURKAIP1, ARPC1B, TBKBP1, EFHD2, CST7, PIM3, NRM, ALDOA, MAP2K3, MVP, APBB3, SPATA2L, ATP6V0B, EXOSC4, STX4, GABARAP, LSP1, CDC42EP3, HLA-C, TNFSF14, OTUD5, RNF185, LTAP1, DUSP2, THRA, SH3BP2, CADM4, PAF1, PPP1R11, SIRPA, TAF10, SP2, G0S2, TNFRSF14, CAMK1G, PRAF2, LRRC25, IK, ADORA2A, PRKCD, HCAR2, IFITM2, SRA1, CFL1, TOMM40L, SQSTM1, PER1, BCL3, MAP7D1, GSDMD, RHOG, PLK3, TESK2, CHST7, SLC25A53, PPP1R15A, IFI30, PSENEN, SLC43A2, RAB7A, CALM3, S100A11, TNFSF15, CHFR, ANP32D, HCAR3, SSU72, CCRL2, MAFF, PRR14, PITPNA, IST1, GLIPR2, HPCAL1, NINJ1, CKLF, FPR1, IL2RG, SLC16A3, GSK3A, TGM3, CHMP4B, ORM1, CRTC2, OXSR1, PLD6, CINP, IGBP1, CD82, ZMAT2, OAZ1, SLC15A3, GDI1, RPS9, NFKBID, SSR2, GALK1, TPD52L2, CEBPB, PSMB3, DDIT3, TRAF3, NEDD8, SSTR3, ARHGEF2, FLOT1, PPP4C, ATG7, FTL, SGSH, CSRNP1, CDC42EP2, ACTB, FOSL2, MTHFS, CAPZB, EPHB1, ZC3H3, UPB1, SCARF1, OPLAH, SH3BP5, AMDHD2, HLA-E, GPR84, AP5Z1, GNB1, ITPRIP, GJC2, RELT, CLIC1, GYPC, ATP6V0D1, CXCR4, CYTH1, TPST2, DNTTIP1, ATP6V1E1, BSG, SUPT4H1, RNASEK, JMJD6, DCAF11, H3-5, HLA-B, CYFIP2, DTX2, GTPBP1, SMIM29, RALGDS, SERPINA1, MAP4K4, FERMT3, EMD, PSME1, NFKB2, APOBR, TNFRSF1B, ZFAND2B, NDRG1, PPCDC, PLAU, STXBP2, PI3, PRR7, IL1R1, MFAP1, SH2B2, AGTRAP, CCDC9, ARHGDIA, PNPLA1, BRMS1, EIF4A3, RAC2, TINF2, SPACDR, CD48, CTDP1, PEF1, ARF1, TGIF2, VAMP2, ANKRD33, B9D2, RELA, KAT5, PANK4, LAT2, SAFB, DDIT4, IER3, CAMKK2, RAB20, PIP4P1, BLOC1S1, MSRB1, GPR108, HLA-A, YY1AP1, PHACTR1, HCK, FTH1
Column: 41590_2019_347_MOESM3_ESM.xlsx-ENSG_IDs-neut3_n; 41590_2019_347_MOESM3_ESM.xlsx-Gene_symbols-neut3_n

Genes (199): RRAGD, UBE2B, PAG1, HPS5, HIVEP1, WAC, C9orf72, AZIN1, ST6GALNAC3, ZBTB21, KDM3A, MXD1, ZNF267, PRKCH, NSMAF, LY96, CYRIB, ANKRD12, ARL5B, PCBP1, AIG1, LCP2, CHMP2B, ZNF674, ARFGAP3, TP53BP1, SLC20A1, SEC22B, HNRNPK, ZNF230, TDP2, CERT1, ANKDD1A, ACAT2, RLF, CPD, TAB2, ERBIN, ASPH, HNRNPU, CD44, SNX10, SERINC3, GOLGA7, TBC1D15, VHL, SLU7, NECAP1, RAB22A, ESCO1, TRIP12, FBXL13, SLC15A4, WASHC2C, FGD4, QKI, NFKB1, ZNF24, SIK3, RYBP, PAFAH1B1, TLR2, REL, KLF10, TMEM70, KMT2E, PRRC2C, AFTPH, QTMAN, IFNGR2, LAMP1, ZNF143, RAB8B, ETF1, ZEB1, WTAP, PNRC1, ARFIP1, HNRNPF, HNRNPH2, SPTY2D1, AMN1, IL6R, TTPAL, FLCN, ING1, HNRNPC, INSIG1, BNIP3L, ZFYVE16, SIN3A, CLK1, MCTP1, MORF4L2, RABGEF1, MAML2, PKNOX1, CCNK, MARCKS, PPP1R15B, HSPBAP1, RAB1A, LAMTOR3, DLEU7, MAP3K20, RIT1, RNMT, TRA2A, PDK1, ARPC5, GBE1, ATP6V1D, SRPK1, CSDE1, ADNP2, DNTTIP2, CNBP, ATP2B1, RANBP2, SRSF3, PPIG, ZSWIM6, RAB21, YTHDC1, APLP2, BCL10, ZNF292, NSRP1, ZHX2, RRAGC, SGTB, ATP6V1G1, LIN54, LRRC70, NEDD9, TXNDC16, UBE2H, KATNBL1, VAV3, MDM4, GABARAPL2, GTF2H1, EIF2S3B, NAMPT, MAP1LC3B, ZNF397, NUP58, SH3GLB1, ASAH1, GK, ATP6V1C1, NFE2L2, TMEM59, FNIP1, KLHL24, DHX40, SDCBP, WIPF2, TCFL5, ZNF160, KBTBD2, HBP1, SDE2, LDHA, ADAT1, ARLN, ARIH1, MBP, FCHSD2, IVNS1ABP, RNF13, PGK1, ACTR3, EIF2S3, FNDC3B, GNG2, SPAG9, TAF7, OSER1, MYLIP, SNAPC1, MBD2, TET3, RTF1, PNPLA8, PLEKHB2, PATL1, DENND5A, ZC3H7A, E2F3, BRAF, ARID4B, RAB32, CNOT1, MED28, NPL, CREBRF, ZC3H11A, CLEC1A
Column: 41590_2019_347_MOESM3_ESM.xlsx-ENSG_IDs-neut4_n; 41590_2019_347_MOESM3_ESM.xlsx-Gene_symbols-neut4_n

Genes (107): CD53, TRIM69, CASP1, LYN, TMEM140, SIPA1L2, RNF144B, WSB1, ZNF438, FCGR3A, STX3, STK3, GNS, RNASEL, TRANK1, TNFAIP6, IRAK3, SECISBP2, IFI16, TAPBP, TANK, SPATA13, DNAJA1, TCAF2, SECTM1, TAGAP, FAS, KCNJ2, LILRA6, GPBP1, YIPF1, RHBDF2, ZNF277, CALCOCO2, ATF6, IRF1, B4GALT5, LGALS8, EMC2, RAB5IF, CCR1, MX2, N4BP1, ATP6V1B2, PSEN1, TNFSF13B, CIRSR, THRAP3, TOP1, FCER1G, SP110, SERPINB1, ZNF350, SEMA4A, CLEC4D, MLKL, AP5B1, TIFA, DDX60L, BAZ1A, HPSE, SQOR, GK3, HDAC4, CASP5, NBN, NT5C2, KPNB1, TNFAIP3, FCGR1A, MTF1, PLEK, SP100, CARD16, HIVEP2, ISG20, VAMP3, RALB, PARP9, NADK, ATG3, BTN2A1, PLSCR1, FFAR2, IGSF6, LMNB1, DOCK4, NMI, B2M, MYD88, CLEC4E, PIK3AP1, ADAR, SELL, SDHAF3, STAT3, SLC71A1, TPM4, CDS2, GBP2, CASP4, LILRA5, STX11, ACSL1, IRF2, ANXA3, MIDEAS
Column: 41590_2019_347_MOESM3_ESM.xlsx-ENSG_IDs-neut5_n

Genes (63): CCDC28A, DEDD, DAZAP2, CLEC2B, ELOC, CLEC4A, TTC1, ACOT13, POLB, SF3B6, AIF1, MAPRE1, NDUFB6, CAMLG, CDC42, RBM22, TAF12, ATP6V0E1, SUMO1, S100A8, IL10RB, SAT1, UBE2D2, RNF130, PSME3IP1, BCL2A1, OSTF1, RTF2, PRR13, H3-3B, ARHGAP15, TPT1, FAM177A1, CFAP58, LCP1, ANP32A, BUD31, PCBP2, SLC2A3, ARPC2, RHOA, SYF2, SPG21, HMGB2, NDUFB3, ZNF222, FAM209B, LITAF, LAPTM5, TXNDC12, TSG101, TZMP1, BASP1, GLUL, KCMF1, H2BC4, HNRNPH3, SRGN, ARPC3, PAK1, BST1, ZBED11, NDUFB1
Column: 41590_2019_347_MOESM3_ESM.xlsx-ENSG_IDs-neut6_n

Genes (378): BAZ1B, MTCL2, DHX37, MRPS21, NUP88, SMARCD1, KMT2A, RSAD1, RAB11FIP3, DENND6B, SMARCAL1, CIITA, TIMELESS, ACTR1B, NOP14, MRPS18B, ZNF532, CCT3, TANGO6, SRPRB, PCNT, AP1S1, ARL2, HIVEP3, PFKP, ZNF880, COQ5, DCAF7, SRM, HLA-DPA1, POLR3D, SAMM50, CARM1, RUVBL1, PNPO, ECI2, PLXNA3, EVL, IGSF8, APOBEC3C, PCCB, SND1, HERC2, DPP3, DYNC1H1, ZHX3, APEX2, XPO5, PAN2, CCT7, HLA-DMB, INF2, LETMD1, IFT140, COX7C, USP40, PABPC4, SLC50A1, SLC5A6, ATP5F1A, EMC10, ZDHHC16, USP5, MIF4GD, BCL2L2, MYBBP1A, PSMD3, LRRC56, ZNF783, VARS1, CLNS1A, SDR39U1, TADA2A, PTCD3, BMS1, ERCC3, GORASP2, EXOSC10, FOXK1, ZNF32, GRWD1, AHNAK, GCN1, ACOT2, MTRFR, HCFC1, EARS2, SLC25A19, SUMF2, AAR2, STMN3, NUP188, EIF2B3, TARS2, PPIP5K1, FARP2, ACO1, DYNC2I2, RPAP1, IAH1, HLA-DMA, POLR3E, LRBA, CSNK2A2, EIF3B, TTC5, UPF3A, RMDN3, NARS2, CHD6, PEPD, INPP5E, MAP4, PRKX, ZNF785, JADE2, TENT4A, METTL13, PTPA, GGA2, MRPL37, PLEKHB1, FBXO21, C11orf24, GOSR2, HABP4, ZNF512B, URB2, MEGF8, TBCK, CELSR1, HECTD3, MORC2, LIMD1, DDB2, IMMT, DDX11, MED24, KIAA1191, SLC1A4, RPUSD4, MRPS16, TRIM68, PTPN9, THAP11, HMGXB3, FARSB, KLHL29, SLC39A14, IFT46, USP11, UST, TRIO, NMT1, COL6A1, ZNF740, FCER2, GDPD5, ZNF304, PAQR4, DYNC2I1, EIF2B2, ZNF133, TKFC, ERAL1, ELAC2, GEMIN4, ZNF41, ACO2, GNA12, WDCP, COQ4, MRPL45, TOB2, DPAGT1, URB1, FLYWCH1, PCBD1, PDCD7, SNRPA, GATC, PEX26, PPIA, FIBP, IQCB1, ZC3H8, UCP2, FAM219B, IPO9, ALKBH3, ELOA, DHX30, FILIP1L, RHNO1, NRSN2, MIEF1, CD99L2, SOD1, CLSTN1, ARHGAP35, ALMS1, FOXP4, ITPR3, UBIAD1, SLC41A3, STK25, ZBTB4, SLC35D4, PEX11B, TPGS2, PCSK7, UQCC1, TCOF1, GRK3, ADCK2, NBAS, ARHGAP17, BCL2, POLR1A, ADSL, PIGL, GIT1, DDX54, IRF4, MLH3, DROSHA, C1orf216, ASB1, BTBD2, TTC31, RAB29, UTP25, IPO13, PRAG1, FBXO31, SCRN1, KIF16B, WDR77, PPP3CC, TIMM50, TSR1, ATP5F1B, PLCG1, CNOT9, CCDC88C, PTDSS1, PGAM5, METTL16, DISP1, RABEP2, SPSB1, LRRC41, ABCD4, EI24, LRP8, JPT2, LARS2, TMEM109, CSTPP1, MRPL16, NSD2, ACAT1, L3HYPDH, ZFP82, KPNA2, DDB1, TAF6L, ZNF470, SMG8, TULP3, CEP89, ZNF549, OPN3, TLE5, POLD2, ST6GALNAC6, KAT14, WDR74, NPRL3, ANGEL1, NCDN, NBDY, MAPK11, HLA-DRA, PDLIM1, TTC7A, PPIE, MYO1C, SFMBT1, ABL1, TMEM242, RCC1L, ZFP14, NDN, SBK1, EZR, MTHFD1L, METTL3, DENND11, NAP1L4, TTC3, AARS1, ZFYVE28, WARS2, TRAP1, NEK8, QDPR, DNMT1, PPP5C, DNAJC11, SIDT2, CIZ1, EIF2AK4, RPTOR, ZNF74, PCK2, ZC3H7B, DCTD, UTP4, FBXO25, SRP68, KDM1A, INTS14, INCENP, ZBTB5, FTO, TRRAP, PSMB2, SF3B3, EMC1, TRIM35, ZMYM3, REXO4, FBXO7, PRMT1, ZFP90, ZBTB39, DCP1B, SNX9, ILDR1, VPS35L, UBFD1, HTT, TXLNA, ZNF689, PRPF19, COA4, KCTD17, FGD2, ANKRD52, SPTAN1, ZNF607, ZDHHC4, DNAJA3, COX10, CTSH, PBDC1, AIFM2, MARCHF9, LARP1, PDCD11, DUSP7, DNAAF5, QARS1, BOP1, YDJC, POLR1C, NAT10, FBXW4, NSMCE3, MOB3B, POMGNT1, RNF8, C8orf33, ZNF275, DNPEP, CCDC92, KDM2B
Column: 41590_2019_347_MOESM3_ESM.xlsx-ENSG_IDs-lymp1_n

Genes (375): COBLL1, TSPYL5, TBC1D9, PTPN1, DCTPP1, SPOCK2, CARMIL2, C12orf42, MRI1, FCRL1, NIP7, CARD11, RPL11, MTARC2, RACK1, CLEC17A, IFNLR1, ABCB4, GRAP, CLIP2, RPL22, SEMA4F, PRPS1, SSRP1, CLEC2D, MGAT5, MS4A1, NLRC3, USP28, SPATS2, LDAH, EBI3, FYN, HELLS, RGMB, INPP5F, POLR1B, TWNK, SRSF8, TOX, RPS8, PTK2, KATNAL1, TFB1M, OSBPL10, LDLRAD4, KLF12, CHST10, EIF3F, PEBP1, VAV2, R3HDM1, GSPT2, BIN1, LY9, MEF2C, SLC9B2, RGS13, LRFN3, NUTF2, AICDA, SYNGR3, RRP1B, DUSP4, MAGEE1, BCL7A, CD79A, NICN1, SMDT1, LYRM4, TYW3, PAX5, TTC24, NIBAN3, CD19, SLC25A38, TARBP1, GSTZ1, RAB30, PYCR3, STAMBPL1, FUT8, PTMA, SMIM14, ALDH18A1, GGACT, EXOSC2, KICS2, TUBGCP5, EEF2, LBH, MDN1, UGT8, CDK5R1, ANAPC1, CDC25B, E2F5, RPS23, SLC12A8, RHOBTB2, PARP15, MRPL15, TTN, TENT5C, ATF7IP2, TP53, CHI3L2, ZNF395, APOBEC3D, IL21R, NEMP2, CCNB1, PARVB, NT5E, BLK, DTX3, METAP1, SNX29, TRIM59, NOC3L, GCSAM, PARP3, MYC, RPL13, AFF3, CD72, PUS1, NAA40, RPL15, GPR18, FBXW8, LDHB, TRAF5, EIF3L, BCAT2, TCL1A, DPH5, ABHD14B, ARL10, TCF3, SMYD4, SREBF2, COL6A2, STAG3, SGCB, RADX, DNAH8, NOP53, TNFRSF13B, UNG, TCTN3, SLC25A42, ALDH5A1, MICAL3, PCED1B, BHLHE41, DENND5B, SYNPO, RPL13A, MRPL9, ACBD6, FBXO10, ELAPOR2, BEND4, LPAR5, CCR7, RFX5, ETS1, TAF4B, ST6GAL1, HLA-DOB, SETBP1, ARL14EP, LIG1, RPS20, RPA1, PASK, RPS12, LRCH1, COL4A3, SIGLEC6, MACROD2, BCAR3, LTA, NOB1, SYT11, CHCHD3, FBXO41, PWP1, GRAP2, BEND5, EEF1A1, QRSL1, RPS4X, FCRL5, GNB5, THEM4, RPLP0, HLA-DPB1, TESPA1, EIF3E, CD180, BICD1, TCF19, PLA2G2D, LARGE2, IFT57, BACH2, MCM3, SNX22, SPIB, NEIL1, DDX31, MAP7D3, ANXA6, MRPS27, LPXN, CR2, AGMAT, SARM1, UBR7, PIP4K2B, PLEKHG1, POLR1E, RASGRP3, PPP1R16B, MYBL2, SEPTIN6, TMEM163, ERG28, BLMH, SESN3, BAG2, SIPA1L3, BUB1, MZB1, ZBTB32, RPL12, FCRLA, EEF1B2, IL2RB, TBC1D5, COL4A4, RPL5, TMEM243, HIP1R, RPSA, ZDHHC14, DPH2, PARP1, BLNK, RPL4, DPH1, ARMCX2, CAD, TCF4, TDP1, MAP4K1, RPL6, HEATR1, FAM111B, TTC39C, AMFR, HDDC2, SYNGAP1, CLYBL, TIGD5, BPNT1, CHST2, ZNF202, RPL10A, IL27RA, EIF2D, RSL1D1, BTF3, NUP210, BANK1, ANK1, TIMM9, MCM6, FCRL4, CCNB1IP1, ST6GALNAC4, ZNF382, MTSS1, MRNIP, IL7, FCRL2, SIT1, RPL3, PDCD1, RASGRP1, MPI, MYO1E, UQCC2, ARPC5L, BCAS4, BRD3OS, CHEK2, ZNF775, GEMIN8, SNED1, LARGE1, SNX25, USP13, P2RY12, PTCH1, ADD2, DTX1, IARS1, NOA1, SCFD2, IRF8, SLAMF6, ATIC, RPL14, SNRPN, STRBP, ITPRIPL1, SOX5, TNFRSF13C, DMD, IKZF3, PIK3C2B, SEL1L3, POLR1D, FCMR, HLA-DOA, SLC41A1, CCDC50, BCL11A, HAUS5, MRPS25, NT5C3B, CMSS1, SLC17A9, LY86, PKIG, MYL6B, KLHL14, CD99, FARS2, RPL10, RFTN1, OXCT1, ZC3H12D, CCDC102A, SIDT1, CXCR5, ZNF827, TBX21, CD79B, MTHFD1, SKAP1, PAICS, CD27, HMG20A, EBF1, RBFA, FCRL3, AMIGO2, CALHM2, SHMT2, JADE3, RNASEH2B, IVD, PAOX, RPL31, C1QBP, CBX5, RPL23A, PEG10, POU2AF1, APEX1, RASGRF1
Column: 41590_2019_347_MOESM3_ESM.xlsx-ENSG_IDs-lymp2_n

Genes (361): BORA, ABCB7, MTX2, RCAN3, TAF1A, FKTN, ANKEF1, NOM1, GTF3C3, DDX1, ARMC1, AIDA, TMPO, CYB5B, HLTF, SMARCAD1, MYO9A, MSH2, SLC4A7, VPS50, DZIP3, TMED8, TBC1D4, PUS7, GTF2I, GMPS, MRPL50, LRIG2, SKIC8, NNT, COPS8, ZDHHC21, TULP4, ZNF260, TXLNG, UPRT, TMEM254, XPO4, NKRF, RBBP4, RDH11, ANKIB1, ZNHIT6, ZNF736, MRPS30, FUBP3, DCLRE1A, IPO5, NUP43, MTDH, SDAD1, AGK, APOOL, EXOG, MDFIC, METAP2, PDS5A, ENOPH1, ZXDB, EXOSC8, WDR11, DNAAF2, IBTK, TMEM131, ROBO1, MPHOSPH9, MTNAP1, ZNF37A, NCBP2, SKIC3, LARP4, LMAN1, TCERG1, WDR36, ACADM, ZNF772, TBCEL, USP14, RAD50, NAA25, TTC27, EXOSC6, QTRT2, SMC6, PHF10, PHF14, SLC35D2, PRRC1, USP6NL, BLOC1S5, TMT1A, MTRR, PALB2, GPRIN3, ICA1L, NKAPD1, BARD1, ATAD2, SS18, APPL1, DIPK1A, TAF5L, ZDBF2, CAND1, KBTBD8, SACS, RBBP9, MRPL19, CKAP5, SHPRH, ICE2, HMGN3, CCDC6, MIOS, OCIAD2, FAABTP, MRPL39, EIF2AK1, RXYLT1, GEN1, LRRC58, NIT2, GATAD1, POLE3, ZMYM4, USP45, MRTFB, MCCC2, DNAJC21, ZNF121, UBA5, CPSF3, PMS1, RPE, TMA16, CFAP97, ADO, SQLE, URI1, ZNF302, ITGB1BP1, THOC2, MOB1B, WDR43, ALG8, GTF3C4, ZNF420, EPM2A, TSLIG3A, DLAT, HDAC9, CDC23, ZNF235, YARS2, ZZZ3, MRPL3, ALG13, PRKACB, GUF1, UBA2, EBAG9, FAM20B, ELAVL1, PHLPP2, IARS2, AKAP11, GPATCH11, SUCLG2, NSF, RAP1GDS1, NUP42, TXNDC15, UBXN2A, ATXN10, VPS13C, BET1, POGK, MOCS2, CBLB, MAK16, TCAIM, CLCC1, GLUD2, TCF12, EIF3M, IDH3A, BBS2, MFHAS1, EIF2B1, GEMIN5, KLF9, ACTL6A, PRMT6, RPL7L1, SMYD2, DNAJC16, RBMX, MYCBP2, MRPS35, MDH1, MFSD6, PHF6, ZSCAN12, SEC11C, SRD5A1, SFT2D2, STARD7, MTMR2, CAMK2D, NAA15, MIPEP, MTO1, CPAP, PRKD3, ZBTB14, PROSER1, INTS7, SLC16A1, DRAM2, SHLD2, CKAP2, GRSF1, UBE3A, ZNF146, PLEKHA8, SLC35B4, HCFC2, DNM1L, CMTR2, NDUFS4, TOMM70, BUB3, ICE1, VPS36, FKBP3, LRPPRC, PRDM4, RPP30, RFC1, GLRX3, KIF20B, DIS3L, SUGT1, PPP2R1B, OGFOD1, ARID5B, CNIH1, LARS1, DDI2, MALT1, ACP1, ERCC4, ARF6, BDP1, ZNF566, VWA8, RAP2A, RDH14, CRLS1, CYP2R1, PIGP, FAM120C, MBNL3, SLC25A43, CEP290, ELK4, ENOX2, SCO1, FH, ZNF175, RIOX2, VEZT, RAD17, FANCL, G3BP1, CHIC1, C10orf88, CCT2, NOP58, ZNF551, MRPL1, TMEM263, PEAK1, DOP1A, MTR, DNAJC19, SEH1L, NIPA1, TCEAL8, GLUD1, NUCKS1, TRIM4, SERBP1, SLC35D1, DMXL1, UBP1, ZNF621, NIFK, STIL, ITGB1, DFFA, MRPL35, GORAB, DHX57, DGKE, MLLT10, OLA1, CCT8, DCAF17, HDHD2, RFX7, YWHAH, ABCE1, LANCL1, EPRS1, SMC2, TMEM245, ELK3, TPD52, TOP6BL, DDHD2, CDC16, NSMCE4A, UTP20, ZNF550, DBT, AFG2A, CARF, CEBPG, DZANK1, RECQL, USP12, FAM3C, DNAJC10, ENPP4, PUDP, EFL1, AASDH, FBXO4, PHAX, METTL8, CHAMP1, MANEA, ZNF525, ATXN7L3B, TMEM64, VPS45, SELENOI, CCT6A, RBBP7, SLC38A1, KIFAP3, CTSO, ZFP3, ZNF706, ZFP30, SYNJ2BP, UBE2Q2, LRRC8C, ZNF22, ADH5
Column: 41590_2019_347_MOESM3_ESM.xlsx-ENSG_IDs-lymp3_n; 41590_2019_347_MOESM3_ESM.xlsx-Gene_symbols-lymp3_n

Genes (58): CD80, CD86, MESD, NUDT9, KMO, CD40, SLAMF1, SLC9A9, AGPAT5, ADPRH, CDYL2, RUFY3, SAMD4A, ANKRD40, NUP205, PANX1, AKT3, ST3GAL5, MCOLN2, TLR7, MARCHF1, PTPRO, SUMO3, OTUD1, DOCK10, MGAT2, IGFBP4, SCIMP, PPM1K, FAM234B, TRIM44, NHLRC3, PLAC8, RMI2, ARHGEF3, ESD, EXOC2, NFE2L1, MCUB, CERS6, RTCB, HEG1, NUDCD1, PRPS2, GART, STAP1, UBE2E2, PAQR8, DYNC1I2, ENDOD1, NEMP1, KCNA3, ANXA4, GDAP1, APOBEC3F, ASCC3, RHBDD1, C19orf12
Column: 41590_2019_347_MOESM3_ESM.xlsx-ENSG_IDs-lymp4_n

Genes (283): DYNC1H1, AKIP1, AIFM2, SORBS3, RCN1, STX2, DYNLL1, MPDU1, ELAC2, ITGB1BP1, MRPL27, SLC35D2, ATP1B3, ERC1, TANGO6, IPO9, STAC3, SCCPDH, TRAF2, TMEM150A, SRC, DCP1B, RNH1, PSMD1, CHTF8, TESK1, TXLNA, BAZ1B, DOCK10, GTF2F1, HMGXB3, RTCB, C19orf12, CYB5B, ZC3H7B, RHOC, PSEN2, MRPS22, CBR1, CSNK2A2, COMT, THTPA, DHDDS, ST3GAL5, PSMG2, C1orf21, TRIM44, SEM1, AKR1A1, PI4K2A, CUL1, XPNPEP1, CARM1, ACAT1, TAF5L, ARMH3, PTPA, INO80, MCOLN2, XPO5, APOBEC3F, AGK, TSFM, DDX1, CTNNBL1, PLEKHO1, GSS, TRIO, SUMO3, ARHGEF10L, SIL1, MMP14, AGPAT3, PSMD14, DROSHA, UXS1, SMYD2, MAP4, ELOA, IKBKE, CDKAL1, IDH2, EXOSC10, TTYH2, SETD4, OGFOD1, SLC37A1, HCFC1, HIVEP3, CCDC92, ADPRH, CDK18, ABCC10, DYNC1I2, EXT2, SLC66A3, ILDR1, TENT4A, MYO1G, CLNS1A, SUPT7L, LRRC41, TRIM68, GNA12, ADCK2, CKAP5, TPGS2, ATXN7L3B, ZNF706, PSMD3, PLA2G15, PLBD2, PTPRA, NKG7, YWHAH, PFKP, BCL2, MAGED2, NBAS, ASCL2, PBDC1, LIMD1, PLD3, PEA15, PACC1, PFDN1, PSMB7, PPP3CC, FBXO7, LARP1, STT3A, NEK3, NUDT9, PREP, CBR3, FUCA2, SRP68, TOR3A, HECTD3, VPS45, EMC10, RGS10, PDIA4, TMEM109, SLC25A19, HPS6, BAK1, SAYSD1, SH3TC1, RUSC2, SLC2A6, BCL2L2, POGK, PROSER1, GOSR2, FGD2, CTSH, PCBD1, CSTF3, SIDT2, CD40, RMDN3, MAPKAP1, SRD5A1, TARS1, KCTD17, KPNA2, LGALS2, MRPS18A, ABHD12, ZNF175, SLC9A9, ATP13A1, RHBDD3, INTS7, FPGS, AIMP2, TBC1D22B, APEX2, TTC7A, TTYH3, MDK, VAC14, VTI1B, NUP205, RPS27L, KEAP1, ATP5F1B, RPN2, PLAAT3, NKIRAS2, ANXA2, ENTPD6, NFE2L1, CCT3, CD99L2, KCNN4, AEN, EPB41L2, SPSB1, IMMT, FYN, PRDX1, NAGLU, UBFD1, EFL1, DDB2, AP1S1, PJA1, POLR3C, RRAS, MICALL1, SELENOS, PLEKHA4, CD81, ANKRD40, RBM19, PTPN9, STMN3, PPP1R26, SCIMP, MAPK11, PSMC3, ARMCX6, TUBA1C, SLC38A5, MMAA, EI24, IPO13, ARHGAP17, ZFYVE28, AAR2, JADE2, AKT1S1, DNPEP, MAIP1, RNF115, CD86, TIGD6, AMER1, VPS35L, TMEM229B, CYB5A, SLC1A4, FDX1, RNF8, GCNT2, CDC25B, IGFBP4, SBK1, MTHFD1L, CLSTN1, HDAC6, NMT1, INTS14, S100A10, DPYSL2, UPRT, TBC1D9B, ARHGAP31, NAGA, CHST12, SLC50A1, ILF2, ADSL, PDZD11, PSMB5, PSMD2, PEPD, DPAGT1, PCK2, AARS1, DNAJC15, MIF4GD, ATP13A2, CRAT, SMARCAL1, C1orf216, PSMB2, NDUFS4, PSMC2, ANGEL1, MESD
Column: 41590_2019_347_MOESM3_ESM.xlsx-ENSG_IDs-mac1_n

Genes (247): BCL2L13, RAB39A, ATF3, PSMA5, GIMAP5, LDLRAD3, VAMP5, GM2A, GALM, SHTN1, TMEM106A, CALR, PRF1, RIN1, FAM20A, CNDP2, CD163, TMEM176B, PANX1, TRIM14, SCARB2, RASSF4, DNASE2, SPTLC2, CD38, GPR137B, IFI27, ARMCX1, PI4K2B, BTG3, NRP2, MGST3, CTSL, TMEM255A, RTL5, MASTL, KLHDC7B, MYOF, SLC29A3, LGALS3BP, LAIR1, PDIA6, PDGFRL, TNS3, MS4A4A, GIMAP6, VIM, MERTK, FUBP1, LGMN, CYP27B1, BRD7, DAB2, CLTA, CLEC6A, FAM234B, FASLG, RAB13, MS4A7, ACOD1, FLVCR2, PDIA3, STAT4, IL15RA, UBE2Z, OPTN, IDO1, TMT1B, MTMR11, CD300E, MYO7A, SNX12, KCNA3, HUS1, AXL, ATOX1, APOBEC3H, STIMATE, FXYD6, ADA2, BLVRA, ACP2, IL31RA, STARD5, FICD, ABCD1, ATP10A, WARS1, C2, KCNMB1, HESX1, SFXN3, NUPR1, NREP, EMILIN2, SLC39A11, ENG, SIGLEC1, PLAAT2, IFNB1, APOL4, BRCA2, CASP10, TMEM150B, CRTAM, BCL2L14, NEXN, LAG3, LPAR6, HAVCR2, PRXL2C, CALHM6, ZNF496, CXCL11, TMEM217, PPARG, PDCD1LG2, LHFPL2, SSTR2, CH25H, SLCO2B1, SEC61A1, MAFB, NR1H3, CCL8, ATF5, MAP3K7CL, ENPP2, USP18, PLXND1, SLC38A7, RNF114, SLAMF8, KCNK13, APOBEC3G, SDC3, SSB, TFEC, ADAMDEC1, ABL2, ADAP2, KMO, CTSB, NID1, SLC35F6, SLC12A7, HDX, DNAJC7, GZMA, CCL18, CCL2, GMPR, NETO2, FAM20C, RUNX1, EPB41L3, CD80, SMPDL3A, OLFML2B, RUBCN, GIMAP8, PTGIR, CMKLR1, ACE, NUP62, SLC35A4, CLMN, DEFB1, SPATS2L, ECPAS, LRP1, IRF5, MT1E, TNIP3, APOL3, PLAAT4, HNMT, CX3CL1, NFE2L3, ELMO2, MRAS, IDO2, TNFSF18, PDGFA, KIR2DL4, ASGR2, FN1, CTSC, ARNT2, TCN2, PRLR, SAMD4A, P2RX7, SRGAP2, GSDME, DNAAF9, CCL7, LRRC59, RGL1, TMEM51, TLNRD1, MSR1, RIN2, CD84, COL8A2, DAGLA, CNP, MVB12B, CNTLN, EPHB2, CD300C, CCNA1, RASGEF1B, LILRB1, SAV1, CSF1R, FZD2, PARP11, NECAP2, ACVRL1, LILRB4, PPA1, UBE2L3, TM2D2, SLC39A8, RHEBL1, SLC37A2, GIMAP7, KCTD14, KLRC1, EEF1AKMT3, NFIX, TMEM176A, TNS1, FPR3, IL15, HAPLN3, SLC7A7, KYNU, IL4I1, ZNG1B, FUT4, PLA2G7, CCR5, GRIN2D, PNKD, NOD1
Column: 41590_2019_347_MOESM3_ESM.xlsx-ENSG_IDs-mac2_n; 41590_2019_347_MOESM3_ESM.xlsx-Gene_symbols-mac2_n

Genes (161): ZNF197, PACRGL, SPIN1, MOB1B, TMEM87B, NCEH1, HEG1, GLUD1, CEMIP, SNX4, MGAT2, CPAP, LRRC8C, AIDA, USP6NL, AGA, RBM45, TOMM70, DOCK7, FER, ZHX1, VPS50, FECH, RDH11, ERLEC1, TBCEL, FMN1, MRPS30, SLC25A30, PSMD11, ZMYM4, UBE3A, EIF2S1, PAQR8, MARCHF1, TLR7, ZW10, NHLRC3, VEZT, PRDM4, NUDCD1, GPATCH2, CTSO, GPR180, ESD, UBXN2A, CSRNP2, RAP2B, NUP160, UBE2Q2, SNX24, USP31, SUGT1, PSD3, CHAMP1, MRPL32, BBS12, RPE, KATNA1, SELENOI, ULK2, DOP1A, SS18, SLFN12L, KTN1, NAA25, RECQL, CEBPG, ACVR1, TMEM135, THOC2, APPL1, QNG1, WDR11, NIPSNAP3A, CAMSAP1, EXOC2, C11orf58, ASCC3, ANXA4, DLAT, CAMK2D, PDHX, CASP7, ARID5B, RHBDD1, RACGAP1, TMEM131, BCAP29, DDX52, GORAB, PEAK1, ADO, GATAD1, PPARGC1B, NEMP1, ELK4, OCRL, SEC31A, ARF6, BUB3, ZUP1, UBE2E2, DIPK1A, ENPP4, ENOPH1, PPP2R1B, G3BP1, FARP2, GCNT1, DNM1L, KIF16B, WDR41, YWHAQ, SGPL1, PPM1K, FGD6, PDCL, ICE1, ENDOD1, PTPRO, RSU1, ANKIB1, SIRAL1, EBAG9, RBMS2, GLUD2, ITPRIPL2, RUFY3, SKIC3, SMG8, TSC22D1, USP14, ZNF22, AGPS, GDAP1, RARS1, UBP1, C5orf22, MTRR, ARHGEF3, C17orf58, TAF1B, GART, GRSF1, BET1, PAIP1, POLR2M, LARP4, MCUB, HCFC2, POGLUT3, ATP2A2, FEM1B, RDH14, TAF1A, PRPS2, TCF12, CCDC6, BRIP1, CYFIP1
Column: 41590_2019_347_MOESM3_ESM.xlsx-ENSG_IDs-mac3_n

Paper: PMC6472965 (part 1 of 12)
